Paper: PMC10622332
Gene lists read by software from the paper's tables and supplementary files (Rummagene). Names were converted to human gene symbols, whatever the organism studied; row order is not kept.

Column: v319.xml-Table_3-Unnamed_0
Genes (14): ART5 CGGBP1 DIDO1 FAM162B FKTN IGFL3 LRRC45 NUP62CL PARP1 PDE7A RP1 SAMD3 TWIST2 XPNPEP2
